Source: Rummagene, which extracts columns of genes from supplementary tables. Genes are given as human symbols even where the study used another organism, and not in the table's order.

Genes (124): AKAP5, AKR1C3, ALKBH5, ARHGAP12, ARRB2, ASIC3, BCL2, BIRC6, BLOC1S4, BRAF, BST2, CACNA1S, CALM2, CALM3, CAV1, CCDC136, CCL2, CCL24, CD22, CD59, CFAP69, CFLAR, CUL4B, CXCL11, DAZAP2, DPYSL5, DUOXA2, FOXN1, FOXP3, FRAS1, FURIN, FZD7, GEMIN4, GMPS, GPR179, GTPBP1, IFT20, KDM5D, KLF4, KMO, KMT2D, LACRT, LEF1, MAPT, MARCKS, MAS1, MBD2, MID1, MINK1, MOV10, MST1, MYH6, NDEL1, NEK1, NMB, NR1H2, NTF3, NTRK1, NUCKS1, NUMA1, OR11H2, OR2J3, P2RY1, PCP4, PEA15, PHOX2B, PIM3, PLA2G5, PLS1, PPARD, PPARG, PPP1R12B, PRAMEF2, PRKCQ, PRKD1, PSEN1, PSMA1, PSMD13, PTH, RAB11B, RNF185, ROBO1, RP1, RPL23, RPN1, RPS27A, SCO1, SCRT2, SDCBP, SEH1L, SFPQ, SHH, SHROOM3, SIX1, SIX4, SLC25A39, SLC26A6, SLC39A8, SLC7A14, SMARCC1, SMCP, SP3, SPP1, STRIP2, STX7, STXBP1, TAF9, TAL1, TGFBR1, TH, TIAM1, TIE1, TLR4, TMTC4, TNFRSF1A, TNIP3, TP53, TRPM4, TTC7A, UFSP2, URI1, WNT5A, XCL1, ZC3H12A
Column: bt-30-1-98-supple2.xlsx-GO_BP-Unnamed_854

Genes (127): ADAM9, AHI1, ALDH1A2, ALG10, ALPK1, ASL, ATP1B3, AURKA, BDKRB2, BHLHE40, BMF, BMP4, CACNA2D1, CALR, CALY, CAMK2B, CAV1, CAV3, CCL1, CCL11, CD63, CD9, CDK1, CDKL3, CEP290, CHMP1A, CLEC6A, COL21A1, CRIPT, CXCL12, CXCL5, DDRGK1, EPX, FGF23, FIS1, FZD8, GGNBP2, H3C7, HGS, HMGA2, HYAL2, IMPACT, KAT2B, KCNB2, KDM7A, KIF18A, KIRREL3, LMO3, LYN, MAZ, MBL2, MDK, MED1, MIF, MINDY3, MPC1, MTRF1, MUC1, MYH7, NASP, NCOA1, NEK2, NKX2-1, NR2E1, NR4A2, NTRK1, NTRK2, OGG1, OGT, OR14J1, OR4F21, OR51B4, P2RY2, PCSK6, PIGM, PIRT, PLAU, PLEKHG5, PLXNA1, PPP4R3B, PPP4R4, PRAMEF11, PRKCQ, PRKN, PSMA2, PSME1, PTGS2, PTK2, PTN, RAB29, RBM15, RDX, ROCK1, RPN2, RPS3, RPS6KA3, SEMA3G, SFRP1, SHMT2, SIX3, SMAD1, SMAD5, SOHLH2, SP100, SPTA1, STXBP2, STXBP5L, SUCNR1, SYNJ2BP, SYS1, TAF10, TBC1D15, TBC1D3B, TBL1X, TGFBR2, THADA, THBS3, TIMP2, TPR, TPT1, UBE4A, UQCC2, VAV1, WNT7A, XCL1, XCL2, ZNHIT6
Column: bt-30-1-98-supple2.xlsx-GO_BP-Unnamed_855

Genes (127): ACOX2, ACTG1, ATP2B4, B2M, BOLL, BTC, C3, CACNB1, CALR, CAMSAP3, CASK, CBFB, CCL24, CCL3, CD14, CD28, CD68, CDK16, CDK5RAP3, CDKL5, CLIP1, CLTCL1, CXCL12, DHH, DMRTC2, DPY30, EIF5B, ENPP1, ERMN, FBXL18, FBXO44, FUZ, GBA3, GDPD2, GDPD5, GPRC5C, H1-10, IFT20, IFT22, KAZALD1, LGR4, LHX9, LRSAM1, MAP3K9, MBOAT4, MBP, MC1R, MDM2, MED1, MESP1, MLST8, MPI, MUC2, MYH8, NBR1, NDFIP1, NEMF, NEUROD1, NIBAN2, NOS1, NPEPPS, NR0B2, NTRK2, NTRK3, NUBP1, OPA1, OR10C1, OR51B2, OR51E2, ORAI3, P2RY4, PER2, PF4, PGAP3, PICK1, PIGY, PINK1, PLAUR, PLVAP, PLXNA2, PPEF2, PRAMEF6, PRKN, PSMA3, PSME2, PTEN, PTHLH, PTK2, REG1A, RIPK1, RIPK2, RPLP1, RPS6KB1, RPS7, RRM1, RUNX1, SCARF1, SERPINE1, SF3A2, SGK1, SH2D4A, SKI, SMAD2, SMAD6, SMYD3, SPARC, SPEF2, SPTAN1, SQSTM1, SUPT6H, TAF11, TBC1D3C, TCF7L2, THBS1, THRA, TIMP4, TNF, USP30, VCAM1, WNT11, WNT3A, XCL1, ZBTB7B, ZEB2, ZNF639, ZNF649, ZSCAN2
Column: bt-30-1-98-supple2.xlsx-GO_BP-Unnamed_856

Genes (124): ACOX3, ADAM9, ARRB1, ASMT, ATP5F1C, AVPR2, B4GALT6, BAK1, BCL2L15, BDKRB1, BMERB1, BMF, BMP2, BST2, BTG2, C1QC, CALM3, CAMK2A, CAMK2D, CAV3, CBL, CCL5, CCM2, CCNA2, CD36, CD74, CEMIP, CEND1, CLDN1, CLDN5, CUBN, CX3CL1, CXCR5, DCAF17, DUSP21, EPB41L5, FADD, GDF5, GOSR1, GPATCH3, GRAP2, LIMD1, LOXL3, LZTS2, MAP3K10, MCL1, MDM2, MECP2, MMGT1, MUC3A, MYO5A, NAPRT, NBN, NDEL1, NEUROD2, NOS2, NR4A2, NTRK3, OAZ3, OPRL1, OR2I1, OR4C5, OR5B3, OTUD4, P2RY12, PA2G4, PARD6A, PARG, PDGFD, PFKM, PLAA, PLCG2, PLXNB1, PRKCZ, PSMA4, PTGDS, PUM1, RAE1, RBFOX1, RET, RETN, RGMA, RPS2, RPS27L, RPS6KA3, RPS6KB2, RS1, S100A8, SELE, SERPINB2, SHROOM4, SIRPG, SKOR2, SLC1A1, SMAD3, SMAD7, SMC1A, SPI1, SPTB, STIL, STK11, STX19, SUMO2, TAC1, TAF12, TCL1A, TELO2, TESC, THBS4, THRB, TLR2, TP63, TRAF3, TRIM72, TSC1, UBXN11, UBXN8, USP31, USP46, VIM, VNN2, VPS72, WNT9A, ZNF219
Column: bt-30-1-98-supple2.xlsx-GO_BP-Unnamed_857

Genes (127): AP1AR, AP1S2, ARRB1, ASNS, ATAT1, ATF3, ATM, ATP2B4, ATP5MC2, B4GALT5, BDKRB2, BMP4, BNIP3, BUB3, CACNA2D4, CAD, CALR, CCDC40, CCL7, CDC6, CLSTN2, DCHS1, EFCAB7, ELMO2, ERBIN, FOXP3, FURIN, GGTLC3, GRHL3, H3C13, INHBE, KALRN, KLHL22, LBH, LDB2, LPIN3, MAD2L1, MAF, MAP3K11, MDM2, MECP2, MED21, MEF2A, MEF2C, MKKS, MS4A3, MUC16, MUC4, NAA10, NCOA3, NDEL1, NDST2, NDUFA13, NEUROG1, NOS3, OPRM1, OR2A2, OR9K2, PAIP2, PARP6, PCDH12, PCIF1, PGR, PLD1, PLXNB3, POFUT3, PPP1CC, PRAMEF7, PRCP, PRDM1, PSMA5, PTEN, PTGIS, RANBP17, RCC2, RIOK3, RIPK2, RLN2, RNF150, ROR2, RPL14, RPS3, RPS6KB1, RPS9, RYR1, S100A9, SDC1, SECISBP2L, SH3BGRL3, SHOC2, SIX1, SLC13A3, SLC1A2, SMAD4, SPINT1, SPTBN1, SRSF5, STARD9, STRN, STX8, TACR2, TAF1C, TAPBP, TCP1, TET1, THPO, THY1, TLR3, TMED5, TMEM14B, TMEM59, TMEM63A, TNFSF11, TNR, TRAF6, TRIM44, TRIO, TRIT1, UBQLN3, URI1, VAMP7, VCPIP1, VNN1, WAS, WDR19, WT1, ZC3HAV1
Column: bt-30-1-98-supple2.xlsx-GO_BP-Unnamed_858

Genes (127): ABHD6, ACOX1, ADAM15, ADAM17, ADGRB1, ADIPOQ, AIP, ALG11, AP1G2, AURKB, AVP, BAG4, BCL6, BDKRB2, BUB1, C4B, CABP4, CALM2, CAMP, CAPN1, CAPN2, CCL8, CCNI2, CD81, CDC7, CHST1, CITED1, CXCL12, CXXC4, DDR2, DOC2B, DOHH, DRG1, EIF4A3, ESRP1, FBXL20, GALNT11, GPR68, HAP1, HES4, IFT56, ITCH, KIF14, KLF3, LBH, LPXN, MAFG, MAP3K1, MAP3K3, MAPK1, MED27, MEF2C, MMP8, MOAP1, MTNR1B, MUC5AC, NARS1, NCOA1, NF1, NFKBID, NHERF1, NPY, NSMCE4A, OR52N1, P2RX7, PAK2, PCSK6, PDPK1, PHB1, PLEK, PLXNA3, PMP22, PPP2R3C, PRAMEF22, PRAMEF25, PSMA2, PSMA6, PTK7, PTPRC, RAB8A, RBM26, RCN3, RGS9, RNFT1, RPS14, RPS27A, RYR2, S100A10, SAG, SCARB2, SGPL1, SHANK1, SHARPIN, SIPA1, SIX3, SKI, SLC1A3, SLC30A5, SMAD1, SMAD4, SMAD6, SMPD3, SPTBN2, SRC, STX3, SULF2, SYK, TAF1B, TARBP2, TIAM1, TMEM38A, TMSB4Y, TNF, TNFRSF11A, TNFRSF12A, TNFSF12, TP63, TP73, TRIM72, TSC1, TUFM, VAMP3, WNT5A, XBP1, ZC3H12A, ZNF335, ZNF649
Column: bt-30-1-98-supple2.xlsx-GO_BP-Unnamed_859

Genes (126): ADAM15, ADAM9, ADGRE5, AKR1E2, ALG2, ANAPC1, AP1M1, ARK2C, ARRB2, ASIC1, ASPH, ATF4, ATP2B4, ATP6V0A1, ATP7A, ATXN2, AXIN2, BAG3, BIRC6, BMP5, BNIP3L, BRCA1, C5AR1, CAB39, CAPNS1, CC2D2A, CCL11, CD80, CDC25A, CDC45, CITED1, CUZD1, DERL2, DYNLL1, EIF2AK4, FANCL, FEZF2, FGF23, FKBPL, FOSL1, FRMD7, FTMT, FXYD2, GDF5, GPSM3, GRHL3, HAVCR2, HECW2, IFNK, IKBKG, JAGN1, KIF18A, LATS1, LOC102724197, MAG, MAP3K3, MAP3K7, MAPK3, MAPK7, MED7, MEOX2, MGAT3, MKKS, MMP9, MRNIP, MRPL19, MUC6, MUL1, MUSK, NFKB1, NKX2-1, NUMB, OR4M1, OR5AL1, P3H1, PAEP, PANK2, PEBP1, PHF1, PHF21A, PINK1, PLAA, PRAMEF15, PSMA7, PTGS1, PTPRN2, RAB8A, RPS27A, RYK, S100A13, SELE, SERPINB3, SIX1, SKIL, SLC30A10, SLC4A3, SLC5A6, SMAD3, SNAP29, SNX16, SOST, SPSB1, SPTBN5, SRC, STAB2, STK40, STXBP1, TACR1, TAF1A, TBX20, TDG, TGIF2, TIMM29, TIMP2, TMEM129, TMX1, TNFAIP3, TNFRSF10B, TRIM24, TRIO, TSC2, VPS13C, VPS4B, WDR55, XRCC2, XRCC5
Column: bt-30-1-98-supple2.xlsx-GO_BP-Unnamed_860

Genes (127): ACD, ACLY, AGGF1, ARID1A, ARSB, ATG5, ATP2A1, ATP4B, BARX1, BAZ1B, BDNF, BMP2, BMP6, BRSK2, BSG, BTK, BUB1B, CADPS2, CALCR, CASK, CASP2, CASR, CCL11, CCL13, CD86, CDC25B, CEP85, CFAP43, CTIF, DACT1, DEFA1B, DTNBP1, DYSF, EIF3CL, ELP6, EOMES, FGF18, FOXL2, FXYD5, GOSR1, HACE1, IRS2, KYNU, LIPG, LRSAM1, MACROH2A1, MAP2, MAP3K4, MAPK8, MBD3L4, MET, MFGE8, MID1, MKKS, MLEC, MOS, MSH2, MST1, MUC7, MYH10, NDFIP1, NEDD9, NFKB2, NGRN, OGG1, OR10G6, PAFAH1B1, PAPPA, PCDH1, PCOLCE, PDE5A, PHF2, PIWIL2, PIWIL3, PLEKHG5, PLSCR1, POPDC2, PSMB1, PTGS2, PTTG1, PTX3, RAB29, RAP2C, RIPK2, RNF34, RNF6, RPGRIP1, RXRA, S100B, SEC14L1, SELPLG, SEMA4C, SERPINB4, SESN2, SFPQ, SFXN1, SLAMF8, SLC1A1, SLC1A4, SLC26A4, SLC26A6, SLC44A4, SMAD4, SMAD6, SMC3, SOCS2, SOX6, SREBF1, SRF, TACR3, TAOK1, TBCA, TLE1, TLR3, TMBIM1, TMED7, TNFRSF10A, TOP1, TRIM25, TRPC5, TSG101, TXNDC5, UBASH3B, USP9X, VEZT, YBX3, YWHAE
Column: bt-30-1-98-supple2.xlsx-GO_BP-Unnamed_861

Genes (131): AIM2, AKR7A2, ATP5MF, ATP7A, ATXN2, BAX, BECN2, BICD1, BLK, BMI1, BRAF, BTN1A1, BTRC, CALM3, CAMK1D, CAMK2D, CAPN3, CARMIL1, CBL, CCL14, CCNK, CCT6A, CDA, CDC7, CDHR5, CEACAM1, CFLAR, CRLF2, DIRAS3, ELL3, EOMES, EPCAM, FBXO11, FERMT1, FIS1, FZD1, GLIS2, GLRA3, HGS, KBTBD7, KCNAB2, KCNK6, KLHL42, KRTAP5-8, LGALS12, LNPK, LOC102724197, MAN2A1, MAP2K5, MAP3K5, MAPK11, MAPT, MBD3L3, MED20, MGAT3, MICAL3, MIF, MIPEP, MRE11, MST1R, MSX1, MTHFD2L, MYB, MYO1A, NCOA3, NDUFA9, NGF, NOL6, NPPA, NR1D1, NRP2, NUF2, OGG1, OPA1, OR4F5, OXSR1, P4HA2, PCDH8, PDZK1, PIGS, PIK3R1, PINK1, PLA2G3, PLCE1, PPP2CA, PRKN, PSMA5, PTK2, RAB9A, RBM8A, RGS9, RIF1, RNH1, RRM2B, S100A7, S100A8, SAG, SAXO6, SEMA4A, SEMA5A, SET, SLC1A3, SLC1A5, SLC25A18, SLC9A1, SMAD5, SMAD7, SMOC2, SNX3, SPIN2B, SPSB4, SRF, SSB, TBCC, TBX5, TEP1, TEX10, TLE2, TLR4, TMEM161A, TP53, TRIM26, TRPC6, TTK, TYMS, VAMP7, VPS33A, WEE2, WNT16, YWHAZ, ZBTB7A
Column: bt-30-1-98-supple2.xlsx-GO_BP-Unnamed_862

Genes (128): AFDN, ALDH1A2, ARRB1, ASXL2, ATP2A2, BGLAP, BMP4, BMP6, BMP7, BOD1, CALM1, CAPN3, CCL15, CCL21, CCL5, CDC25C, CHMP4C, CHST11, CNOT6, CWC25, CXCL9, DYSF, ESYT2, FERMT1, FGF18, FZD1, FZD4, FZD7, GAL, GALNTL6, GPR84, GSTO1, H2BC11, HMGA2, IL17RC, IL27RA, INPP5K, IQSEC3, IST1, KCMF1, KIF16B, LMO4, LONP2, MAD1L1, MAGEA2, MAP1B, MAPK10, MAT1A, MEN1, MGAT5, MSX1, MSX2, MTA1, MYC, MYO1G, MYO5A, NDUFAB1, NEK1, NEURL1, NGFR, NKD1, NOD2, NRIP1, NRP1, NUP214, OPA1, OPRD1, OPRK1, OR2A4, ORMDL1, OTOF, PABPC1L, PAFAH1B2, PAM16, PAX2, PDE2A, PIK3R2, PLOD3, PPP2R1A, PREPL, PRNP, PROK2, PRRX1, PSMF1, PTTG1IP, RAB11A, RNF125, RTN4, S100A12, S100A9, SCO1, SEC22B, SEMA6A, SFRP1, SLC1A4, SLC1A6, SLC25A12, SLC2A4, SLC4A5, SMAD7, SPAG9, SRPK2, SSBP1, SYN1, TBCD, TBXA2R, TCIM, TEC, TLE3, TNF, TNFRSF11A, TNFSF4, TNMD, TP73, TRAF7, TRPV2, TSC1, TYRO3, UBA52, UPF3B, USP35, VAMP8, VRK3, WFDC1, YTHDC2, ZFP36L1, ZFP91, ZYX
Column: bt-30-1-98-supple2.xlsx-GO_BP-Unnamed_863

Genes (123): ADTRP, AKR1C3, ALX1, APLN, APOL3, ATG16L2, ATIC, ATP5MC3, AVPR1A, BCO2, BMP4, BMP5, BMP7, C21orf91, CCDC3, CCL19, CCL24, CLDN5, COLQ, COPS7A, DCLRE1B, DUOXA1, FOSL1, FZD4, FZD9, GAB2, GOSR2, HOMER3, HSP90B1, HYAL2, IFIH1, IL20RB, IQGAP1, KDM5D, KIF20B, KITLG, KLHL8, LIMS2, LRP8, MAFG, MAP2, MAP2K4, MAPK12, MAPT, MAT2A, MET, MKLN1, MMP12, MRAP, MSX2, MT1X, MVP, MYADM, MYD88, MYO6, NEK2, NHLH2, NKD2, NKX3-2, NLRC4, NPEPPS, NPY2R, NR1I2, NR4A3, NSUN2, NSUN3, OPRK1, OPRL1, OR4K1, ORMDL3, PDGFC, PICALM, PIN1, PPM1B, PPP2R5B, PRKAA1, PSMB1, PSMB2, RABEP1, ROBO1, SAA1, SCN1A, SDCBP, SELP, SERINC1, SERPINE1, SFRP2, SFRP4, SIDT2, SLC11A1, SLC1A5, SLC1A7, SLC25A21, SLC2A5, SMAD1, SMURF1, SPACA5B, ST14, STAM, STK24, STON2, SYT1, TBC1D7, TBP, TERF1, TFRC, THEMIS2, TNFRSF1A, TRAPPC4, TRIM24, TRIM67, TTPA, TWF1, UBA52, UBE2L6, UCN, USP26, USP31, VPS36, YTHDC1, ZFP36L2, ZNF16, ZNF589
Column: bt-30-1-98-supple2.xlsx-GO_BP-Unnamed_864

Genes (128): ABCG4, ACOD1, ACTN4, ALKBH5, ARID1A, ASIC5, ATP1B1, ATXN3L, BAG5, BAP1, BBS4, BGN, BID, BLM, BMP7, BMPR1A, C15orf62, CAPRIN1, CARNS1, CBFA2T2, CCL1, CCL21, CCL3L3, CD36, CDK5RAP3, CEP126, CH25H, CYB5R4, DDX18, DDX21, DHH, DISP3, DNAJC27, DUSP21, ECSCR, ETNK2, FADS2, FZD6, FZD9, GALNT4, HAVCR2, HOMER2, HSPA13, KMT2A, MAK, MAP2K1, MAP6, MAPKAPK3, MATN1, METTL3, MFNG, MIF, MMP14, MT3, MTCP1, MVB12B, MYH2, MYO7A, NABP1, NADK, NDEL1, NDRG2, NDUFS1, NEK3, NPY5R, NRP1, NUP155, OPRL1, OPRM1, OR13G1, OR6J1, PAK1, PCGF2, PCIF1, PDCD5, PDE6C, PDGFD, PIAS1, PIR, PITX1, PLA2G10, PODXL, PRKAA2, PSMD6, PTPRO, RAB4B, RADIL, RNF150, ROBO2, SCN2A, SERPINB2, SETDB2, SFRP4, SLC25A33, SMAD2, SMAD3, SNAI2, SNCAIP, SNX4, SOCS2, SPHK1, SPIRE1, ST14, STK40, SYT4, SYTL3, TCF4, TCIM, TERF2, TGFB1, THOC2, TMEM100, TMSB10, TNF, TNFSF15, TP53, TRAF2, TSGA10, TULP3, UBB, UGCG, ULK4, WDR83, WNK1, YTHDF2, ZDHHC11B, ZFP36L1, ZNF593
Column: bt-30-1-98-supple2.xlsx-GO_BP-Unnamed_865

Genes (125): ACHE, ADGRB1, ANKRD27, AP3B1, ARRB2, ARRDC1, ATAD1, ATP1B2, ATP2A3, AURKA, AXIN1, BAG2, BMPR1B, CALCA, CALR, CASP2, CAV1, CCDC87, CCL2, CCL23, CCL5, CCL7, CCNA2, CDKAL1, CFLAR, CNOT8, CNTN2, COLEC11, CPEB4, CRLF2, CX3CL1, CXCL9, DGAT1, ELL, EVL, EXOSC5, FZD7, GGPS1, HASPIN, HGS, HNF1B, HOMER1, IMMP2L, IMPACT, KLHL15, KMT2D, KSR1, LEF1, LGMN, MAP1A, MAP2K2, MAP3K12, MAPT, MAX, MGAT5, MPV17, MT-CO2, MVD, MYLK3, MYO1C, MYO9A, MYOM1, NCF1, NCK2, NDUFS6, NEURL1, NEUROD1, NFS1, OPRM1, OPRPN, OSM, OTC, PALM, PARPBP, PDP2, PEX1, PITX2, PNPLA8, POPDC3, PPM1F, PRDM15, PREX1, PRKACA, PSMB3, PSMF1, PTPRS, RAB24, RASAL1, RIC1, ROCK1, SEC13, SEC24C, SFMBT1, SFRP1, SFRP5, SGPL1, SH3BGRL3, SLC34A1, SLC3A1, SLC3A2, SLC5A5, SMAD3, SMARCA2, SPOCK3, STAT1, STC1, STIL, SYNGAP1, SYTL4, TENM3, TERT, TGFB2, TLR7, TNFAIP3, TP73, TREM2, TRH, TRIM15, TWIST1, UBC, UGT8, UPK1B, VANGL2, WDR1, WIPF3
Column: bt-30-1-98-supple2.xlsx-GO_BP-Unnamed_866

Genes (129): AAAS, ADAM9, AKAP6, ALDH1A2, ARHGAP22, ARHGEF2, ARR3, ASIC1, ASPA, ATP1A2, B4GALT4, BAX, BBS10, BCR, BIK, BMPR1A, BMPR2, BTG2, C19orf12, CASP3, CASP8, CASTOR1, CCDC8, CCL11, CCL3, CCNB1, CD36, CD38, CD59, CHMP7, CXCL11, CXCR5, DCAF11, DCDC2, DENND4C, DHX58, DISP1, DUSP22, FAM135A, FZD9, GCC2, GCFC2, GET3, GKAP1, HECW2, HTRA1, KAT2B, KHSRP, KITLG, KRIT1, LGR4, LHX2, MAP2K3, MARK1, MAS1, MB, MCM2, MITF, MKKS, MLLT6, MNS1, MRPL49, MRTFA, MST1R, MTNR1B, MVP, MXI1, MYO10, NBN, NELFCD, NEUROG1, NKX2-2, NLGN3, NMD3, OR2B3, OTC, OTX2, P2RX7, PAM, PBLD, PCBD2, PCBP2, PCSK1, PEX6, PGLYRP1, PITX3, PLXNA4, PRKAR1A, PRKN, PROK1, PTCH1, RGPD3, RNF14, RPP25, SCIN, SEMA4A, SET, SH3GL1, SIPA1, SLC11A2, SLC3A2, SLC5A1, SLC7A7, SMAD1, SMAD4, SMARCA4, SMARCAD1, SOCS2, SOCS6, SPINK9, STAT3, STK4, STYX, SYTL5, TBCD, TGFB1, TGFB3, TLR8, TLR9, TNFSF4, TNNC1, TPD52L1, TRIM8, TRPC3, UBE2D1, UFD1, USP47, VIPAS39, VSIR
Column: bt-30-1-98-supple2.xlsx-GO_BP-Unnamed_867

Genes (131): ACAD11, AP4M1, ARRB2, ASCL1, ASS1, ATG5, ATP2B1, AURKA, B4GALT3, BCAR1, BMPR2, C3, CALR, CARD11, CAV3, CCL3L1, CCR2, CD33, CDK5R1, CDYL, CFLAR, CRIPTO, CXCL12, CYP26B1, DERL2, DLG5, DNAJC1, DUS2, EDEM1, EPPK1, ETV7, FOSL1, FOXH1, GALNT11, GDF5, HACE1, MACROH2A2, MAP2K5, MAP3K13, MAP3K21, MAPT, MCF2, MDM2, MECP2, MID1, MMP20, MMP8, MSX1, MUC1, MYB, MYH14, MYOZ1, MZT1, NBL1, NCAM2, NCKIPSD, NDUFA13, NF2, NFE2L1, NKX3-1, NOD2, NR1I2, NUP93, OR2J1, OVOL2, OXCT1, OXR1, P2RY1, PAIP2, PARVA, PAWR, PAX8, PEX7, PIGL, PIM3, PKD1, PPFIA1, PRKACB, PRKN, PRR16, PSMB4, PSMB7, PTEN, PTK2, RAB6C, RDH14, RNF7, SAMSN1, SCGB1A1, SDC1, SESN2, SETD3, SFRP1, SFTPD, SH3GL2, SHARPIN, SIX3, SKIC8, SLAIN2, SLC4A1, SLC4A9, SLC5A2, SLC6A4, SLC7A6, SMAD2, SMARCA1, SRSF7, SSH1, STIM1, SUPV3L1, TBX6, TCP1, THOC1, THOC5, THY1, TIMELESS, TMEM250, TNFRSF14, TNIP2, TNNI1, TNP1, TRAK2, TRAPPC9, TREM2, TRPC6, UBE2D3, USP28, VARS1, WDR33, XCL1, ZFTA
Column: bt-30-1-98-supple2.xlsx-GO_BP-Unnamed_868

Genes (130): ACSBG2, ADGRB1, AFDN, ASAH2, B4GALT2, BBS4, BCL10, BRIP1, C1QBP, CALM3, CAPN2, CCL3L3, CCL4, CCM2, CCNT1, CD36, CD46, CDK5R1, CDKL5, CFAP69, CHMP4C, CROCC, CUL3, CX3CL1, CXXC5, CYBC1, DDX18, DOT1L, FIS1, FOXP3, GNG2, GPAM, IFIH1, KCNAB2, KLHL42, LDB1, LOXL4, LY6D, MAP2K6, MAP3K1, MBD4, MC3R, MDM4, MIF, MMP9, MT3, MYB, MYC, NCF1, NCK1, NDN, NFE2L1, NFKB1, NGRN, NIT2, NKX6-1, NR1D1, NR1H2, NR2F1, NSF, NUP155, OR2J3, OXT, P2RY6, P3H1, PCM1, PDZD11, PEX10, PIEZO2, PIGB, PKD2, POLR1C, PRAMEF14, PRKACG, PRKCA, PSMB5, PZP, RADX, RGN, RIPK2, RRAS, SCG2, SCG5, SDC4, SEH1L, SEMA5B, SHOX2, SHROOM3, SKIL, SLC25A12, SLC4A10, SLC4A11, SLC4A2, SLC4A7, SLC5A3, SMAD3, SMAD5, SMARCA2, SMARCC2, SMO, SNAI2, SOX17, SOX6, STK3, STMN3, STRA6, STRBP, SYT3, TAF1, TDP2, TEK, TENT4B, TERF1, TFAP2D, TNKS2, TNNI3, TNP2, TRAF2, TRAM2, TRIM67, TRIP12, TRMT10C, TRPM2, USP29, USP44, VAV1, VIM, ZNF335, ZNF804A, ZW10
Column: bt-30-1-98-supple2.xlsx-GO_BP-Unnamed_869

Genes (128): ACO1, ANLN, ARHGEF2, ARID1A, ASCL1, ATCAY, ATM, ATP1B3, ATP2B2, AXIN1, AXL, B3GALT4, BMP2, BMP6, BUB3, CARD9, CASP5, CASP8, CBFA2T3, CCKBR, CCL5, CCNA2, CD40, CEP78, COLEC12, CREB3L2, CUL1, CUL4A, CUL5, CXCL12, DACT1, DEFB126, DHFR, DMRTC2, FKBPL, FOXH1, FOXO4, GBA2, GREM2, HLTF, ICAM5, IFT52, ISG15, ITGB1BP1, KLHL1, KLHL25, LGR4, LLPH, MACROH2A1, MAP2K7, MAP3K3, MAS1, MBD2, MC4R, MDM2, ME1, MMP12, MTAP, MTM1, MTSS1, MVB12A, MYBL2, MYOD1, NDP, NKX3-1, NLGN4X, NR1H2, OR14J1, OXTR, PCBP2, PCDH7, PCSK5, PDZD7, PEBP1, PER2, PEX12, PGS1, PHACTR4, PKNOX1, PLA2G6, PLXNA3, PPHLN1, PRKAR1A, PSEN1, PSMB6, PSMC2, RAB13, RAB35, RAB3A, RGS9, RIMS2, RPH3AL, RPL14, RREB1, RUNX2, SARS2, SDCBP, SESN2, SET, SFRP2, SLC16A3, SLC4A8, SMAD4, SMAD6, SMARCE1, SNAP25, SPINK8, SRRT, STK11, STK4, TAF9, TERT, TFAM, TGFB2, TMEM109, TNNT2, TOP1, TRAF6, TUFM, ULBP3, USP35, VAV2, VCAM1, VPS36, WARS1, WDR70, WNK4, WNT4
Column: bt-30-1-98-supple2.xlsx-GO_BP-Unnamed_870

Genes (127): ABCC8, ABHD4, ACBD5, ARHGEF7, ARRB2, AXIN2, B3GALNT1, BECN2, BTRC, CAMK1, CAMK2A, CAMSAP3, CARD14, CARMIL1, CASR, CASTOR2, CCL7, CCNA2, CCNB1, CD200, CD47, CDK16, CLSPN, COG7, CPEB1, CTR9, CUL3, CXCL12, DEFB103A, DESI2, DIAPH3, DLG5, DNAJC1, EIF2AK2, EIF4H, EPS8L2, FAR1, FZD4, GADD45GIP1, GBA3, ITCH, KLHL8, KYNU, LAMTOR3, MAP3K4, MAP3K9, MAVS, MCL1, MECP2, MMP1, MT-ATP6, MTNR1B, MUL1, MYC, MYOG, NCOR1, NDUFB9, NF1, NFYA, NME1, NME5, NR2F2, NTRK2, OR10C1, P2RX1, P2RX3, PAFAH1B1, PDCD2, PDE11A, PDGFA, PEX13, PIGT, PLA2G1B, PMPCB, PRKAR1B, PRKCD, PRR7, PSMA1, PSMB7, PSMC3, RAB4A, RAC1, RASAL1, ROBO4, RPL23, RXRA, SASH3, SCARB1, SCX, SEC13, SERPINE3, SFPQ, SH3GLB1, SHC1, SKP1, SLA2, SLC8A1, SLF1, SLIT2, SMAD7, SMARCA4, SMARCD3, SMO, SNX1, STXBP1, STXBP5L, TBL1X, TCAF1, TGFB1, TH, TLR1, TNFRSF11A, TNFSF11, TOMM20, TOP2A, TPM1, TRPC5, TRPM3, TXNDC2, TXNL4B, USH2A, USP37, VEGFA, VGF, WASHC3, WNK3, WRAP53
Column: bt-30-1-98-supple2.xlsx-GO_BP-Unnamed_871

Genes (129): ACTN2, ARMC10, ATF3, ATP2B3, B3GALT2, BCL10, BSG, BTRC, CAPZA3, CASP9, CASR, CCL8, CCNA1, CCNT2, CDK5RAP1, CELA2B, CNOT3, CPNE1, DACT1, DCLK1, DNAJC6, ELOC, EOMES, EPB41L5, EPCAM, FIGN, FIGNL1, FOXP3, FZD7, FZR1, GAL3ST1, GBA2, GEMIN8, GORAB, HACD1, HDAC10, IKBKE, IL38, IRS2, LRRC8C, LZTS2, MAP3K10, MAP3K5, MBL2, MEF2A, MEF2C, MEFV, MIB1, MINK1, MMP9, MSH2, MT-ATP8, MUC1, MYD88, NCOR2, NDEL1, NDFIP1, NEFL, NFATC1, NFKBIZ, NFYB, NKX6-2, NODAL, OR2I1, P2RX3, P2RX4, P2RY12, PEX14, PGAP1, PLAG1, POU3F2, PPP1R9A, PRDM16, PRKAR2A, PRKCE, PRLR, PSMA2, PSMB8, RAF1, RALA, RIC1, RIPOR2, RUNX1, RYK, SCAMP1, SFRP1, SHCBP1L, SHMT1, SIRT7, SKP2, SLC8A3, SMAD5, SMAD9, SMARCB1, SMO, SMYD3, SNAI1, SNX2, SOCS5, SOX17, SYK, TGFB1, TGFBR3, THADA, TIPE2, TLR2, TNIP2, TOLLIP, TOP2B, TRAF6, TRAPPC12, TRIB3, TRIM36, TRIM5, TRPC6, TSPO, TVP23B, TXN, TXNDC2, UBE4A, VEGFB, VIL1, VIM, VPS35L, VPS4B, WNK2, WNT3A, ZFP36, ZNF335
Column: bt-30-1-98-supple2.xlsx-GO_BP-Unnamed_872

Genes (130): ACTA2, ACTG2, ACVR1, ANO3, ARHGAP18, ARRB1, ATG13, ATP13A4, ATP6V1G1, ATP8B1, B3GALT1, BBOX1, BDNF, BECN1, BNIP3L, BRSK1, C5, CAPN2, CAPRIN2, CCL11, CCNB1, CCNE1, CD46, CDK1, CDK13, CDK15, CNOT4, DAP3, DISP3, DMRTC2, DZIP3, FBXO11, FOXH1, FOXN1, FZD1, FZD8, GADD45B, GALR2, GBA3, HAVCR2, HIF3A, IMMP2L, INTS11, KGD4, LGI1, LONP1, LRRC52, LRSAM1, MAF, MAG, MAP3K11, MAP3K4, MCUR1, MEF2C, MEN1, MMP12, MSN, MT-CO2, MYC, NAP1L1, NEUROD2, NFATC2, NFYC, NKD2, NLRX1, NOG, NOL12, NOS1, NOX4, NTSR1, NUP155, OR2A2, P2RX4, P2RX7, PAG1, PHOX2B, PLAGL1, POU1F1, PPP1R10, PPP1R11, PRDM14, PRDM9, PRKAA1, PRKAR2B, PRNP, PSMA3, PSMD1, PTPN11, RAG1, SEMA7A, SFRP2, SFTPD, SHMT1, SHMT2, SHTN1, SIAH2, SKIL, SLC25A33, SLC5A4, SLC6A6, SLC9A1, SNAI1, SNCA, SOCS5, SOST, SPATA6, SPTLC2, STK40, STYXL1, SUPV3L1, TAOK3, TBXT, TENM2, TGFB2, THRA, THRB, TLR3, TOP3A, TRPV1, TSSK3, TYMS, UBE2Q1, UBR5, UBXN1, USP5, VEGFC, VIM, VPS4B, ZBTB7B, ZDHHC9
Column: bt-30-1-98-supple2.xlsx-GO_BP-Unnamed_873

Genes (129): ACOD1, ANGPT4, ARSB, ATF3, ATP1B1, ATP2B4, ATP5ME, AURKB, BAG6, BCL10, BLK, BLM, BMP7, BTG2, BUB1B, C1QBP, CASP1, CASP3, CBFA2T3, CCL13, CCNB3, CD59, CDH23, CEACAM6, CHD7, CLDN6, CTTNBP2, CUL4B, CYP4F11, DCLK3, DERA, DERL2, DSCAML1, ELMO1, FBXO44, FZD6, GLYATL1, GMFG, GOLPH3, GPAA1, GSDMD, HAVCR2, HDAC3, HSDL2, IER3IP1, INTS3, KLF5, MAFG, MBD4, MBD5, MDK, MEIS1, MEN1, MET, MGAT5, MICAL1, MLLT3, MMP14, MORF4L2, MPDU1, MSX1, MTHFD1, MTNR1A, MYD88, NDRG4, NEUROG1, NFATC3, NOS2, NOTCH1, NR0B2, NRXN1, NUMBL, NXN, OPA3, OTULIN, P2RX5, P2RY1, PDGFB, PHLDA2, PKN2, PLAGL2, PNPT1, POU4F1, PRDX1, PROX1, PSMA4, PSMB9, PSMD2, PTPN1, PTPN3, RAB29, RANBP1, RAP1A, RBM15, RFWD3, RHOF, S100A1, SEMA6A, SERPINA5, SHISA8, SHMT2, SLC5A5, SLC6A7, SMAD1, SMARCC1, SORL1, SOX2, SPINK9, SUFU, TGFBR1, THG1L, THY1, TLR4, TM9SF4, TMEM175, TP53, TRPA1, TTBK1, TTK, ULK1, USP28, VAMP7, VIL1, VMP1, WIPF1, WIPF3, WNT1, WNT16, ZFP91
Column: bt-30-1-98-supple2.xlsx-GO_BP-Unnamed_874

Genes (128): AAAS, ACTG1, ACVRL1, ALKBH7, AMIGO1, AMOTL2, APBB1IP, ARID5B, ARRDC3, ATP5PF, AURKAIP1, B3GNT5, BMP4, C2CD5, C5AR1, CCDC62, CCK, CCL14, CCNC, CD200, CELF4, CEP295, CEP85, CLDN1, CLEC7A, CUL4A, DDRGK1, FBP2, FZD7, GADD45B, GAL, GOLGA7, GPR37L1, GPR61, GPRC5B, HDAC7, HIF1AN, IL25, KITLG, LDHAL6B, LGMN, LRRC14, MAN2A1, MAP2K4, MAP4K3, MBD2, MECP2, MEIS2, MET, MGST1, MME, MOAP1, MRPL57, MTHFR, MTNR1B, MUSK, NAIP, NCK1, NCKAP5L, NF1, NFE2, NFKBID, NME1, NOS3, NOTCH2, NUP93, NXN, P2RX7, P2RY2, PAK1, PAM16, PI15, PINK1, PLAA, PLCH2, POU4F2, PRKACA, PRKCB, PRKCQ, PSMD3, PSMG2, PTGES, PTPRN2, RAB3D, RANBP2, RAP1B, RIMS3, RUNX3, S100A10, SAMSN1, SEMA5A, SERPINF2, SESN2, SGCB, SLC39A8, SLC6A2, SLC6A8, SMAD2, SNAI2, SNX3, SOX2, SOX3, SP100, SPACA1, SPX, SYT1, TAL1, TGFB1I1, TGFBR2, THOC6, TIAM1, TLR4, TMEM33, TNIP3, TP53I13, TPR, TRIB3, TSPYL5, TTN, UBE2B, USP29, VAPA, VIM, VMA22, WFS1, WNT16, WNT3, WNT3A
Column: bt-30-1-98-supple2.xlsx-GO_BP-Unnamed_875

Genes (128): ACD, ADGRB2, ADGRG1, AIMP1, AJUBA, ALPK1, ARL6, ATF4, ATP1A2, ATP5IF1, ATP6V1A, BAX, BLTP1, BMERB1, CASP4, CBFB, CCAR2, CCL15, CCND2, CCT3, CD63, CDK5R1, CLDN9, COL18A1, DEPTOR, FERRY3, GAN, GGCT, GHRL, GNPNAT1, GPHRA, HMGN5, HVCN1, IFIH1, IL20, KIAA0319, LAP3, LRRC4B, MAP1B, MAP3K5, MAX, MCM8, MEF2C, MFAP2, MFRP, MID1, MIF, MMP8, MPP1, MRPL44, MSN, MTIF2, MYO1C, MYO5A, NDN, NFE2L2, NKX2-1, NME2, NOA1, NOLC1, NPAT, NPM1, NUP58, OCA2, P2RY1, P2RY4, PIAS2, PLA2G6, PLSCR1, POU2F2, POU4F3, PRDX6, PREPL, PRKACB, PRKAG2, PRKCD, PRKCZ, PSMA5, PSMB10, PUM1, RANGAP1, RARA, RBSN, RELN, RIF1, RNF138, S100A13, SAR1B, SEMA7A, SERPING1, SFRP1, SFRP4, SFTPD, SGCD, SH2D2A, SHH, SIDT2, SLC6A3, SLC6A4, SLIRP, SMAD3, SMARCA4, SMO, SOX4, SOX5, SPTBN4, SREBF1, SUCLG2, SYT4, TBC1D24, TBX1, TDP2, TENM3, TGFBR3, TMF1, TMOD1, TNFSF13, TRIM63, TRMT61B, TSLP, TUFT1, TXN, UBE3A, UBE3C, UBXN1, VTN, WNT3A, WNT5A
Column: bt-30-1-98-supple2.xlsx-GO_BP-Unnamed_876

Genes (131): ABCB1, ABCC1, ABCD3, ABCG1, ABCG5, ADGRV1, AIDA, APLN, APPL2, ATM, ATOH8, ATP4A, BARD1, BBIP1, BIRC7, BMP7, CASP6, CASQ1, CAT, CAV2, CAV3, CCL16, CCNE1, CD74, CDK1, CDK5R2, CEACAM6, CLDN1, CUL3, DDX56, DYNC1LI1, ERBIN, H2AC19, HERPUD1, IKBKG, JMJD4, KALRN, KIF18A, KIF9, KLF4, KMT2B, MAGI2, MAP6, MAPKAPK2, MARK4, MAZ, MEFV, MELTF, MEN1, MIF, MIP, MMP9, MTNR1B, MTR, MYO5A, MYO9A, NAPSA, NFATC4, NFKB1, NMB, NME3, NOS1AP, NPM1, NPPA, NR2E1, ORMDL1, P2RY12, P2RY2, P2RY6, PAK2, PDE6A, PDF, PGLYRP4, PIAS4, PIH1D1, PRDX6, PRKACG, PRKCE, PRTN3, PRXL2A, PSMA6, PSMC1, PTN, PTOV1, RAP1A, RARB, RPS27L, S100B, SCCPDH, SERPINF1, SGCG, SGTA, SHLD2, SLC12A5, SLC6A4, SLC6A9, SLITRK6, SMAD4, SMARCB1, SMC3, SNX9, SOCS1, SOX7, SOX9, SREBF2, ST8SIA4, STARD13, STRA6, SUCLG1, SUMO2, TAL1, TAS1R2, TBX2, THBS1, TLR5, TMSB4X, TNFAIP1, TNFSF12, TNRC6C, TRIM11, TULP1, UBA52, UCN, ULBP2, VPS35, WNT1, WNT7A, XBP1, YTHDC2, ZBTB7B, ZIC4
Column: bt-30-1-98-supple2.xlsx-GO_BP-Unnamed_877

Genes (132): AACS, ABCB4, ABCG8, ADAM9, ADGRB3, ARHGEF7, ARRB2, ATP4B, AZU1, BMP5, BRIP1, C1QA, CARD18, CASP8, CASQ2, CAV3, CCL17, CCM2, CCND3, CD177, CD44, CD79A, CDC50A, CNTN2, COXFA4L3, CPEB1, CREB3L1, CUL2, DCAF1, DCDC2, GAB2, GOLGA7, GRHL3, HAP1, HDAC4, HEPH, HYAL2, KDM3A, KITLG, KLF7, LACRT, LTBP4, MAGEC2, MAP2K4, MAP3K1, MAP3K9, MAPT, MARS2, MC1R, MEDAG, MELTF, MFHAS1, MGARP, MITF, MKKS, MLST8, MMP12, MOSPD3, MTRR, MX2, MYO6, MYO9B, NAA16, NCK1, NDC1, NDUFA13, NDUFS4, NFKBIA, NGF, NMBR, NME4, NPPC, NPR3, NREP, ORMDL3, P2RY11, P2RY4, PAK3, PCNT, PEX2, PGAM4, PLCH2, PML, POMK, PRKG1, PRPF39, PSMA7, PSMC2, PSMF1, PSPC1, PTK2, RARG, RASAL3, RC3H2, SCGB1A1, SEC24D, SECISBP2, SET, SHANK3, SKIL, SLC6A12, SLC6A7, SOX1, SOX10, SOX11, SRP9, STK33, SUCLA2, SYT17, TAS1R1, TBX5, THBS4, TMEM106B, TNFAIP3, TP53, TP53INP2, TRIM33, TRIM8, TSPAN6, TSPY1, TULP3, TXNDC12, UBB, ULBP1, UPF3B, USP37, USP8, WNK1, WNT10B, WNT5A, ZFP36, ZNF502
Column: bt-30-1-98-supple2.xlsx-GO_BP-Unnamed_878

Genes (128): ABHD17C, ACTA1, ACTN1, ADIPOQ, ARID4A, ATM, ATP2C2, ATP8A2, BBS4, BMP4, C1QA, C2CD5, CA3, CASP7, CCL18, CD46, CD47, CD79B, CEACAM1, CTDP1, CUL1, DLL4, DNAJC30, DPM1, DYNC1LI1, DYRK2, ENC1, EXOSC9, FBXW7, FCHSD2, FMNL3, FRMD7, HDAC4, IFT52, IRS4, JPH4, KIDINS220, KITLG, KMT2A, LATS1, MAP3K10, MAP3K5, MBP, METTL16, MIF, MOS, MUC1, MYB, MYO7A, MYOC, NDNF, NDUFA13, NELL1, NFKBIL1, NME2, NMT1, NOL8, NPFF, NPR2, NQO2, NRIP1, NTF3, NTN1, NUP58, OPA1, OR5AC2, P2RY6, P3H1, PABPC4, PEBP1, PHACTR4, PHB1, PIAS2, PRKAG1, PRKCA, PRKN, PSAP, PSMB1, PSMC3, PSMD7, PTPN1, PTPN2, RAP1GAP, RCC2, RRN3, RUNX2, SELENOS, SETDB2, SETMAR, SFRP2, SHB, SKP1, SLC6A8, SLC7A1, SLIT2, SMAD5, SMARCC1, SOCS5, SOX11, SOX2, SP1, SRP14, SYT3, TAF9B, TBCC, TBXA2R, TENT4B, THY1, TIMM50, TNFRSF1B, TNR, TRAF2, TRIM5, TSPYL1, TWIST1, UBC, UMPS, UPF3A, URM1, VPS28, VPS4B, WDR24, WNT11, WNT3A, XDH, YTHDF2, ZBP1, ZPR1
Column: bt-30-1-98-supple2.xlsx-GO_BP-Unnamed_879

Genes (129): ABCG5, ACHE, ACSS1, ACTR3C, ADGRB1, ADIPOR1, AIM2, AJAP1, APH1A, ARHGAP10, ASF1B, ATF3, ATP5F1A, ATP6V1B1, BAG5, BMP4, BRSK2, C2CD2L, CCL19, CCL2, CCNE1, CD53, CD81, CDK13, CLDN1, CNOT9, COL14A1, COLEC12, CXCL9, CXCR5, DCTN4, DDRGK1, DIABLO, DPM2, FTO, FURIN, GSKIP, HSP90B1, IFITM1, JAGN1, LHX2, LPIN2, MAP3K11, MAPKAPK5, MC4R, MDK, MEP1B, METTL14, MID1IP1, MIXL1, MPP2, MTMR2, MUC2, MYBPC3, NDUFS3, NECTIN2, NF1, NME1, NMT1, NOS1, NOS3, NTF4, NTN4, NUBP1, NUMA1, OGT, OR11H1, OXSR1, P2RY11, PAX6, PDXP, PLAA, PPBP, PPP1R1B, PPP3CA, PRKCB, PRKCI, PRODH2, PRRX1, RAP1GDS1, RASD1, RIPK1, RIPK2, RNF144A, ROPN1, RPL23, RSAD2, SDF4, SEMA4G, SET, SETDB1, SFPQ, SHC1, SLC26A6, SLC44A2, SLC6A9, SLC7A2, SMAD6, SMARCD1, SOX15, SOX4, SP3, SPINK8, SRP19, STK26, TBC1D4, TBCD, TBX3, TCHP, TCIM, TIAM1, TNF, TOP2B, TP63, TRAF7, TRIM25, TRIM7, TSPY1, TTK, TUBB6, TYW2, UBE2N, UBE2Z, UQCRC2, USP9X, WNK1, WNT9A, YES1, ZDHHC16
Column: bt-30-1-98-supple2.xlsx-GO_BP-Unnamed_880

Genes (129): ACHE, ACTC1, ACY3, ADTRP, ANXA8, ASB1, ATOH1, ATP5IF1, BAG2, BAIAP2L1, BCAT1, C3, CACNA1I, CAPN2, CASP10, CCL20, CCL3, CCN3, CD46, CD58, CDK10, CDK5R1, CFHR5, CLRN1, CPNE6, CTSA, CUL1, CYB5R4, DEFB104B, DGAT2, EGFL7, ELOVL6, GMPS, GRHPR, H3C13, HGS, HNF1B, HOOK3, HORMAD1, HYDIN, INTS13, KLF11, KLK14, KMT2A, LDLRAD4, LRIG2, LRTM2, MAP4K4, MATR3, MDM2, MGST2, MITF, MUC3A, MYH10, NAGPA, NBDY, NBN, NCBP1, NF2, NLGN4X, NME2, NOS1, NOS2, NTRK1, NUMB, NUP88, OPRD1, P2RX6, PARD6A, PCID2, PCSK6, PDGFA, PENK, POM121, PPP1R3F, PPP4C, PRKCQ, PSEN1, PSMB2, PSMC4, PSMD11, PTPN3, PXN, RAN, RASA1, RBBP6, RHOBTB1, RNF170, RNF40, SCX, SDC3, SEMA5A, SETMAR, SFRP1, SFTPA1, SHANK3, SHH, SLA2, SLC23A2, SLC25A3, SLC25A33, SLC7A1, SLC8A2, SMAD7, SMARCD3, SMO, SOX5, SP100, SP2, SPTBN4, SRP54, TIE1, TLR9, TNFAIP3, TNFSF13, TP63, TRA2B, TRAPPC12, TRIM41, TRPM1, TSG101, TSPYL1, TTN, UBE2V1, VCAM1, VTCN1, WNK1, WNT9B, ZNF175
Column: bt-30-1-98-supple2.xlsx-GO_BP-Unnamed_881

Genes (129): ACP4, AFAP1L2, AIFM1, AKR1C3, ASCL1, ATM, ATP2B4, ATP6V1B2, AXL, BBS2, BMP7, C1QB, CACNA1H, CAMK1, CAMK2A, CASP8, CCL21, CCL7, CCND1, CCNF, CD59, CDON, CFAP46, CHMP7, CIITA, COL23A1, COP1, CXCR4, EIF2AK4, ENPP1, FADS2, FASTKD3, GLYR1, GNPAT, GPATCH1, HACD3, HAO2, HECW2, HELZ, IMPACT, ING5, KDM6A, KEAP1, LMO3, MADD, MAGI2, MAPK7, MECP2, MLLT1, MLLT6, MLST8, MMP1, MT4, MTMR3, MUC4, MYLK, NAGPA, NCK1, NEFL, NFATC2, NONO, NOS3, NOX4, NPAS1, NPY, NTRK2, OPRK1, OR4K15, PALB2, PDGFB, PEBP1, PICK1, POM121L2, PPIA, PRKAR1A, PSEN2, PSMB3, PSMC5, PSMD12, PTPN6, QDPR, RARRES2, RASA2, RERG, RLIM, RUBCN, SEC22B, SFRP1, SFTPD, SHMT1, SHOX2, SIX4, SLC11A1, SLC23A1, SLC25A33, SLC2A4, SLC7A2, SLC7A4, SMAD9, SNAP91, SNCA, SOCS1, SON, SOX18, SOX9, SP3, SPAG9, SPARC, SRP68, ST3GAL5, TCF7, TEK, TESPA1, TIMP1, TMEM101, TNFSF9, TRIB3, TRIM56, TRPC5, TSPY3, TTC3, TTN, UCN, USP8, USP9Y, VEGFB, VRK3, WT1, ZNF8
Column: bt-30-1-98-supple2.xlsx-GO_BP-Unnamed_882

Genes (128): AP3B1, APIP, ARHGAP44, ARID1A, ATG5, ATM, ATOX1, ATP6V0C, BCAT2, BCL2, BMX, BNIP3, C1QBP, CACNA1G, CAPRIN2, CASQ2, CAV1, CCAR2, CCL11, CCL22, CCNG1, CCS, CD247, CD63, CD81, CFAP44, CHAC1, CHMP1A, CHRD, CHST11, CIAO3, CKLF, CNOT4, CYP7B1, CYTL1, DDX21, DUOX2, DUOXA1, DYNLL1, ELMO1, FOXO4, FZD3, FZD5, GAL3ST3, GINS4, GON4L, H3C13, HAUS6, HIF3A, KDM2B, KMT2A, LATS1, LGR4, MAF, MAP2K5, MEF2A, MEIS3, MICB, MLLT6, MMP3, MSN, MTDH, MTMR2, MUC5AC, MYO1C, NCK2, NEDD4, NFIB, NKX6-2, NPPA, NPTX1, NR1D1, NRARP, NTRK3, NUP153, NUP58, OPRL1, OR8J3, PABPC4, PDE6B, PDE8A, PEX16, PEX7, PIK3R3, PLAA, PLAAT4, PNP, PPP1R8, PPP1R9B, PRKCH, PRKCZ, PSMC6, PSMD13, PTK6, PTPN9, RASGRF1, RBM15, RHOU, RNF146, RNFT1, SERPINE3, SFRP2, SLC12A8, SLC8A1, SLC8A2, SLITRK6, SLN, SOX10, SOX2, SP100, SPINK2, SRP72, SUFU, TBC1D7, TCIM, TENT4B, TGFB2, TNFRSF1B, TRIM11, TRPC6, TSPY3, TUBG1, USP17L24, VAV2, VDR, VEGFC, XBP1, ZFAND5
Column: bt-30-1-98-supple2.xlsx-GO_BP-Unnamed_883

Paper: PMC8724844 (part 122 of 138)
